Gene lists read by software from the paper's tables and supplementary files (Rummagene). Names were converted to human gene symbols, whatever the organism studied; row order is not kept.

Genes (385): AARS1 ABHD4 ACADSB ACTA2 ADAM9 AEBP1 AGA AHNAK AKAP12 ALDH18A1 ALDH2 ALDH3A2 AMDHD2 ANKRD1 ANTXR1 ANXA4 ANXA7 APLP2 APP ARHGAP29 ARID5B ARL8A ARNT2 ASAH1 ASCC2 ASNS ATF4 ATF5 ATP1B1 ATP6V1F ATP6V1G1 BCAT2 BGN BID BLOC1S1 BNIP3 BNIP3L BRI3 BRWD1 CALCOCO1 CAPN2 CARS1 CAST CAV1 CAVIN2 CCND1 CCND2 CCNDBP1 CCNG1 CD47 CDH11 CDKN1B CEBPB CGNL1 CHCHD7 CHMP2B CLU CMTM3 CNKSR3 COL12A1 COL1A2 COL5A2 COL6A1 COL6A2 COL6A3 COPG2 COPZ2 CPE CREB3L1 CRIM1 CRLS1 CRTAP CRYZL1 CSF1 CST3 CTDSP2 CTSA CTSB CTSD CTSZ CXADR CYB5R1 CYP1B1 DDIT3 DDR2 DERL1 DERL2 DHX40 DNAJB9 DPY19L1 DSTN DYNLT3 ECHS1 ECM1 EEF2K EFNB2 EGFR EID1 EIF4EBP1 EMB EMILIN1 EMP2 ENO2 EPDR1 ERRFI1 ETS2 EYA4 FAT1 FBLN1 FEZ1 FGFR1 FLOT1 FMR1 FN1 FNDC3A FNIP1 FOXC1 FOXG1 FRMD6 FTH1 FYN FZD7 GAA GABARAP GABARAPL1 GAS1 GHITM GHR GLCE GM2A GNG12 GNG5 GNS GOT1 GPC4 GPR108 GPX4 GRB10 GRINA GRN GSTM1 GTPBP2 GYPC H1-2 HDAC8 HEBP1 HERPUD1 HERPUD2 HEXA HEXB HIF1A HK2 HMGA2 HMOX1 HS6ST2 HSD17B10 HSPA5 HSPB6 IAH1 IARS1 IER3 IGF2R IL17RC IL6ST IMP3 IMPACT INSIG2 IRF2BP2 IRX1 ITFG1 ITGB5 ITM2B ITM2C JAK1 KCTD15 KIF3A KLF3 KRCC1 LAMP1 LAMP2 LAPTM4A LGALS3 LGALS8 LIPA LMO4 LONP1 LONP2 LOX LRIG1 LRP1 LRRFIP1 LTBP1 LTBP2 LTBP3 LTBP4 MAFG MAGED2 MAN2A1 MAN2B2 MAOA MAP1LC3A MAP1LC3B MARCKS MBNL2 MCFD2 MDFIC MEA1 METRN MID1 MKNK1 MMP11 MMP2 MOCS1 MPV17 MRC2 MRPS6 MSI2 MTHFD1L MTHFD2 MVP MXRA8 MYL9 NARS1 NENF NFE2L1 NFE2L2 NFIL3 NFU1 NPC1 NPC2 NPDC1 NR1D2 NR2F2 NUCB1 OGN OGT OSBPL2 OSBPL3 OSTF1 P4HA1 P4HA2 PALM2AKAP2 PARP3 PCDHGC3 PCMTD2 PDCD4 PDGFRA PDGFRB PDIA4 PDK1 PDRG1 PGM2 PHF10 PHLDA3 PHLDB2 PIGN PIK3R1 PINK1 PKD2 PLA2G12A PLA2G4A PLD3 PLEKHA3 PLK2 PNRC1 POLD4 PRCP PRNP PSAP PSAT1 PSPH PTGIS PTPRG PTRH1 PTX3 RAB11FIP5 RABAC1 RALBP1 RAP2C RASSF8 RBPJ RCN1 RCN3 RENBP RHBDD1 RHOQ RNASET2 RND3 RNF11 ROBO1 RPL15 RPL22L1 RPL23 RPL37A RPS28 RTN4 S100A4 SAT1 SCPEP1 SDC2 SDC4 SEL1L SEMA3F SERINC3 SERPINF1 SGCE SH3BGRL SH3PXD2B SHMT2 SIL1 SKAP2 SLC12A2 SLC1A5 SLC20A1 SLC25A36 SLC2A6 SLC30A4 SLC3A2 SLC6A8 SLC7A1 SLC7A5 SLIT2 SMAD3 SNAI2 SOAT1 SOX4 SPCS3 SPRED1 SQSTM1 STARD3NL STEAP1 SUMF1 SYDE1 TAF15 TAPBP TARS1 TBC1D17 TBPL1 TBX15 TCEAL8 TCF4 TEX264 TGFB1I1 TGFBI TGFBR2 TGIF1 THRA TIMP2 TLE5 TMED3 TMEM106B TMEM176A TMEM176B TMEM98 TNFRSF1A TPP1 TRAPPC6A TRIM35 TWIST1 TXNIP UAP1L1 UBE2H UBE2W UGP2 UPRT USP11 VAT1 VEGFA VEGFB VIM VPS26A WARS1 WDR45 WFS1 WIPI1 XPOT YARS1 YIF1A YIPF3 YPEL3 YPEL5 ZFAND5 ZFP36L1 ZFP36L2 ZYG11B
Column: 41467_2017_1052_MOESM4_ESM.xlsx-Sheet1-SPP1
Caption: Consistent with prior reports**1**  Supplementary Data 1

Paper: PMC5651903
